Paper: PMC13815089
Gene lists read by software from the paper's tables and supplementary files (Rummagene). Names were converted to human gene symbols, whatever the organism studied; row order is not kept.

Column: v1.xml-Table_2-Autophagy
Genes (7): ENTPD1, TMEM119, MBP, AIF1, SYP, GFAP, GAPDH

Column: v1.xml-Table_2-Glial_Cell_Subtyping
Genes (6): CD40, PECAM1, NEFL, PTPRC, CD80, CD163

Column: v1.xml-Table_2-IO_Drug_Target
Genes (9): CD27, GBA1, IL7R, ATG12, HSPA8, CD40, BAG3, ATG5, CD163

Column: v1.xml-Table_2-Unnamed_4
Genes (7): ICOS, TFEB, FAP, VPS35, PDCD1LG2, CD44, MAP1LC3B

Column: v1.xml-Table_2-Unnamed_5
Genes (7): CLEC7A, CSF1R, CD9, CD34, C3, CTSD, CD14

Column: v1.xml-Table_2-Unnamed_6
Genes (6): GPNMB, CEACAM8, FOXP3, MERTK, EMP1, MMP9
